Paper: PMC5063422
Source: Rummagene, which extracts columns of genes from supplementary tables. Genes are given as human symbols even where the study used another organism, and not in the table's order.

Column: ijo-49-05-1870.nxml--Gene_symbol
Caption: replication pathways’ and ‘p53 signaling pathway’. Genes involved in these pathways are listed in **Table V**  Representative pathways identified as downstream of TPD52Gene symbolTTKBUB1CCNB2MCM4CCNB1PLK1CDC25CCDK1CCNE2DBF4MCM6BUB3DNA replication pathwayFEN1PRIM1POLA2p53 signaling pathwayGTSE1
Genes (36): MARK2 ZMIZ2 MTMR1 ZNF280C CSNK2A1 DCBLD2 TMEM158 SSR1 IGFBP3 EGLN3 SEC61A1 BPNT2 PRKAA2 BMAL2 LRATD2 CHD6 TPD52 CBFA2T2 GFPT1 BIRC5 GPD2 AP2A1 GREB1L SULF2 ARPP19 ITGB4 ECE1 CFAP251 DERL1 ADGRG1 LOXL2 AACS SHC4 SCARB1 SLC6A6 FAM3C

Column: ijo-49-05-1870.nxml--Cell_cycle_pathway
Genes (16): CDK1 GTSE1 MCM6 CCNE2 BUB3 CCNB2 CDC25C MCM4 POLA2 CCNB1 BUB1 PLK1 FEN1 DBF4 TTK PRIM1
